Gene lists read by software from the paper's tables and supplementary files (Rummagene). Names were converted to human gene symbols, whatever the organism studied; row order is not kept.

Genes (43): DNM3 XYLB SLC25A24 ZNF780B USP47 TEX9 RCAN2 TMLHE ADGRV1 ZFPM2 NCAM1 CEP55 CYP3A5 LHCGR RB1 GALNT1 CYSLTR2 CCDC38 ANKRD45 KLHL20 ZNF69 KIAA0586 STK3 TSHR C1orf105 TAFA2 RBMS3 MUSK PEAK1 VPS50 PTGFRN ZNF385D ZEB1 MARCHF3 TRPC4AP RASEF TMOD2 CDKL3 SLC38A1 PDE3B MS4A5 TINAG HEXB
Column: pone.0026099.s005.doc-0-Host_gene
Caption: **Table S1**  Prediction of TI between human genes and intronic L1 retrotransposons. (DOC)  Click here for additional data file

Paper: PMC3192792
